Source: Rummagene, which extracts columns of genes from supplementary tables. Genes are given as human symbols even where the study used another organism, and not in the table's order.

Genes (6): IGFBP6, IGFBP5, IGFBP3, IGFBP4, IGFBP1, PAPPA
Column: pone.0145587.s008.docx-0-Name; pone.0145587.s007.docx-0-Unnamed_0
Caption: The six-frame translated NMR genome databases were searched using human and murine protein queries (**S2 Table**)  Query sequences for gene annotation.(DOCX)  Click here for additional data file

Paper: PMC4694111
